Source: Rummagene, which extracts columns of genes from supplementary tables. Genes are given as human symbols even where the study used another organism, and not in the table's order.

Genes (7): COL1A1 COL10A1 KRT24 PTN CES1 SMR3B TRH
Column: v1.xml-Table_1-PA3

Genes (9): SPP1 GSTA2 SERPINB11 GSTA5 MMP9 KRT24 COL8A1 F2RL2 PAEP
Column: v1.xml-Table_1-Unnamed_5

Genes (6): HBG1 MMP9 MYH11 CD86 CXCL9 SPP1
Column: v1.xml-Table_1-Unnamed_8

Genes (28): PI16 COMP COL10A1 MYH11 PTGFR SEMA3D NFATC4 GDF10 CES1 PTN MMP9 KRT24 APOC1 COL8A1 ITGBL1 UCHL1 CYS1 FAP ARHGAP44 TMEM119 GJC1 GZMA SERPINB11 EPS15 CXCL9 GSTA2 GSTA5 SMR3B
Column: v1.xml-Table_2-Gene_Symbol

Genes (23): TNFSF15 KRT34 ABO RHCG SPINK2 CEACAM5 NWD1 FOS TRNP1 FOSB MUC20 NXPH4 CRNN CCDC60 GDF15 GPR15LG ATF3 OAS1 RNF151 KRT32 PADI1 CRYM DEFB4A
Column: v1.xml-Table_4-Gene_Symbol

Paper: PMC8650076
